Gene lists read by software from the paper's tables and supplementary files (Rummagene). Names were converted to human gene symbols, whatever the organism studied; row order is not kept.

Genes (8): MMP10, MMP13, MMP2, MMP28, MMP3, MMP7, MMP8, MMP9
Column: v1.xml-Table_1-Gene_symbol

Genes (10): MMP10, MMP12, MMP13, MMP2, MMP28, MMP3, MMP7, MMP9, TIMP1, TIMP3
Column: v1.xml-Table_4-Stressor

Paper: PMC3637842
